Paper: PMC7906908 (part 2 of 2)
Gene lists read by software from the paper's tables and supplementary files (Rummagene). Names were converted to human gene symbols, whatever the organism studied; row order is not kept.

Column: 41564_2020_846_MOESM10_ESM.xlsx-CNBP_eCLIP_peaks-Unnamed_5
Caption: CNBP in SARS-CoV-2-infected cells were previously reported as CNBP targets (approximately 46%; Supplementary Table **9**)  CNBP eCLIP peaks and target transcript information (human)
Genes (1923): BRD8, ZNF787, RCC2, FGFRL1, RRP12, RNF4, REPIN1, BCAR1, NLRP1, FGA, RNF31, CASZ1, MRNIP, IPO4, EMC3, AGMAT, MIDEAS, APOE, RPL13A, OAZ1, RAD23B, PHF23, BOD1L1, CHTF18, GCN1, ARAF, MYH14, NPM1, CCNB1, EEA1, FAU, C19orf18, ID1, CHERP, ARF1, CBX4, SHC2, KDM5A, HDAC6, PGAP6, TOPBP1, ATN1, TXNL4B, ETF1, DDX1, KDM1A, CYTH1, RERE, MAGI1, HNF4A, GRWD1, MYO1B, VEGFA, CDK12, USP22, BHLHE22, RAVER1, PUS1, SEC24C, SF3B3, ERGIC3, DOCK6, MIB2, RPS15, SCAF4, DDX5, PLCG1, WDR33, DHFR, CNTRL, ACBD3, RRP1, SMG7, NBPF26, SKIC2, MYO6, DIDO1, FADS2, SERBP1, GGT7, MAP2K2, WDR90, ANAPC2, SKI, MRFAP1L1, ANKRD11, RGL4, UBE3A, EP400, CTBP1, PCDH11X, TIA1, MICAL3, PDE3A, HNRNPD, DUSP8, PPP6R2, FOXA2, SMTN, IQSEC1, DDX46, KRI1, CDR2, ARFGEF2, GGNBP2, NIPBL, EZR, RPN2, RXRA, WASHC1, CCDC12, TCEA1, ACAD11, NTMT1, DNAJC5, SDF4, NDUFA13, EHMT1, PPP1R35, RAD54L, MCM3, LTBR, FOXP4, NHSL1, TPM4, OPTN, WWC2, F5, SETD2, CPSF7, PTBP1, CDK13, RAI14, POLRMT, KDM2A, LUC7L, DMGDH, CAMSAP3, SMPD4, RALGAPA2, SLC8A3, TNFAIP2, ARHGAP5, OBSL1, IGF2R, ARHGDIA, UCHL1, RIOK3, CRYZL1, CRNKL1, COPE, MTA1, ATG9A, POR, KRT18, ARAP1, INHA, SUPT6H, TRRAP, SMIM10L1, MICU1, DUSP1, SMG1, THAP2, U2AF2, MPRIP, GOLGA8A, PSMD2, GRHPR, EPS8L2, DYNC1H1, PDLIM7, TAF4, ADAMTS13, CHD7, HSF1, TMEM132A, CDC45, GATAD2A, CHD4, MTSS2, MON2, DDX23, AKIRIN2, TACC1, MAU2, HOOK1, EIF3A, ACTN1, ALCAM, HNRNPU, PHACTR4, PLXNA1, BRD9, MYCN, ATP13A1, MYO18B, NRP1, SUN1, NUCKS1, EGFL8, LRRFIP2, TASP1, PKD1, HNRNPUL1, STT3B, PPIL2, PFAS, SLC6A6, HSPA9, ERBB3, ST13, RTEL1, GTPBP3, CDK5R2, EPHA2, PILRB, LRRFIP1, CLIP2, THOP1, BAZ1A, SSBP4, KHDC4, RC3H1, CEP250, H3-5, STAT6, ABCB6, MED13, ZC3H4, CTNND1, CELSR3, PCSK9, PLEKHA5, ZKSCAN7, SLC7A5, FUS, SETD1A, CALD1, SNRPA, CSNK2B, TBCD, EPB41L2, UBA1, THSD4, CSNK1E, DUSP16, TNPO2, ARFGAP2, ADGRG6, KAT7, PABPC1, NINL, SLC26A1, ASXL1, RABL6, TIMM10B, TRAF4, UBR3, RTF1, TAOK3, WDR6, NOP2, AURKAIP1, RIPOR1, RPS6KB2, EIF2B5, RNF10, GET4, DHX15, ZNF276, SRSF4, PAK4, BHMT2, AHCY, TRIM8, WDR13, HDAC4, PLCG2, TOP2B, SLBP, NSD2, DAZAP1, BRD4, SRPK2, PTEN, RPS11, SNRNP70, NME4, DMTF1, UBAP2L, HECTD4, WDR4, PSMA7, CSF3R, ANKHD1-EIF4EBP3, DOT1L, CACTIN, MORC2, LAMB2, SLC38A3, COPG1, PRPF19, CCDC142, RPL4, SNX2, AKR1A1, RNF126, CDK2AP1, ZBTB7A, HDLBP, RBBP6, CIC, IQANK1, FGB, FLII, CHD2, TAS2R14, YWHAE, PDE4DIP, RBM14, UNKL, NFKBIA, TUBGCP6, WDR72, SGSM2, YEATS2, TCIRG1, TOP1, MACO1, CUX1, NEURL4, TLE1, PPP1R12C, SBNO2, YWHAG, UTP18, CDC20, SNX32, SQSTM1, SH3TC1, C1orf35, CARD10, CDK14, TRIP10, WDR55, MAP4K4, TRNT1, ITCH, SRRT, CEP192, RAB5IF, CCT3, MKI67, NCOR1, HNRNPC, KAT2A, ZMIZ1, FAM193A, CDCA7, DGCR2, WNK1, KANK1, SEL1L, ZKSCAN1, PFN1, POLR2E, TBC1D17, NBPF10, NSMF, PFKL, CDK17, ATP2B2, FURIN, H1-4, TJP2, PIAS1, NSD1, SLC16A5, GAK, POLR3E, ID2, PPP1R37, LZTR1, NDUFV1, SEMA4G, HNRNPR, ENAH, TPM3, YTHDC1, SPECC1, NOM1, SIPA1L3, SOX4, NUP88, RBM12B, MVK, LMF2, PHIP, ARHGEF7, CLUH, MARK4, MAP3K13, RNF170, CREB3L3, RBM3, SEC14L1, ZMIZ2, HSPA1A, FBXW5, EML6, AGFG1, PHLDB1, CYP4F3, NDUFA10, HECTD1, MZT2B, AHI1, LMO7, CDC5L, DDX39B, IPO5, CCAR1, PABPC4, SRSF10, SRRM1, PAF1, USP15, EMC1, RUVBL1, PCYT2, NBPF1, LIME1, RECQL4, SPTAN1, EDRF1, DCAF8, BNIP2, UTP4, H1-5, CNPY2, ZBTB20, SUGP1, NBPF14, PDS5A, FN1, FHIP2B, BRMS1, BRPF1, RANGAP1, DIPK1A, RBM26, SIN3A, DNAJC16, KIF16B, PNN, TCOF1, TEX22, CDK5RAP2, ANXA6, MCM4, PSAT1, SMARCA1, GID8, DUS1L, DGKQ, CDK10, SECISBP2, FRAS1, BCL9L, SORCS2, PPP1R9B, SF3B2, SOX12, INTS3, HGD, MRPL43, SIK3, ACO2, LRP8, DENND4B, IL18BP, CCDC9, TJP1, CLU, GOLGA4, SH2B1, SIN3B, COX4I1, NUP210, PHACTR2, TMEM258, NUMA1, CD2AP, AMDHD2, PROX1, BCAM, GIGYF2, ANP32A, JSRP1, NR2F2, PHF12, CLIC1, MYO9B, HNRNPH3, GRK6, BSG, EEF1A1, DENND1A, RPL37A, UBA6, SMOC1, PDIA4, HELLS, RYR2, SMC1A, TRAF7, VCP, SUPT16H, H3C13, GNL3L, DLG1, HNRNPUL2, KMT2B, REX1BD, EIF4B, DIAPH1, GBA2, MDC1, LIG1, TIMM23B, EID3, DNAJB1, HDGFL1, NR5A1, POLR3H, MDK, SART3, EHMT2, SBF1, OXSR1, FMNL2, HMGB2, IQCE, NFAT5, MBD1, HGS, JUN, AFP, SLC9D1, TGFBR2, AP5Z1, OSBPL2, OPLAH, NCOA3, SLC19A1, NR6A1, TOM1, MYRF, TMEM161A, ARID3A, H4C5, FNBP4, WDR82, TELO2, DNAJA3, P4HB, DDX54, PIGQ, FPGS, SPPL2B, E4F1, TRIM73, STRIP1, EHBP1, EDC4, GTPBP2, RMND5B, FTCD, CLCC1, FGFR4, FZD5, SMURF1, CYTH2, EDF1, FAM174B, HNRNPK, FARP1, MAN2A1, ZNF317, SND1, MRPS26, UTS2B, CALR, PDE3B, BICC1, SARDH, GGCX, MCM8, ATF7IP, DNMT1, YBX1, CUL4A, ABCC6, PPAN-P2RY11, TUBGCP2, OSBP, CPEB4, VTI1A, FBXO2, GSE1, CHAF1A, LRP5, MARCKS, PTOV1, KIF7, SHANK2, WAC, CD2BP2, IGF2BP2, TADA3, TRAP1, AP1M1, TYK2, NOMO2, CHKB, PA2G4, H3C3, TAF1C, MGAT4B, DGAT1, HMGCS1, UBC, UPF1, COL18A1, SLCO5A1, NAA15, UNC45B, COL5A2, TPT1, OGA, PTGES3, NFKB2, UBE3C, E2F1, SPNS1, ABCA1, NECAB3, DHX34, KAT6A, B3GALT4, PRC1, YTHDF1, PLEKHG3, KMT2E, TRA2B, A1CF, HIPK2, PATL1, VIL1, KDM5B, CENPF, RALGAPA1, PHLPP1, DNAJB11, NELFE, HNRNPM, ATRX, EIF3J, CERS2, TPCN1, BRAT1, RNF216, MED12, SCAF1, RCCD1, SLC6A13, OGFR, H2BC3, MAPK12, HMGXB4, PPRC1, APLP2, LZTS3, DPYD, ST20-MTHFS, CREB5, ZGPAT, MFSD11, SEC22C, HM13, GUSB, TCF3, ACLY, CHLSN, REXO1, NVL, CCDC50, CENPT, KLC1, GPBP1L1, MST1, CCNL1, CLCN7, SRCAP, HTRA2, RTN3, SLC1A5, PLXND1, RBM19, PRPF40A, IGF2, AMBP, ACIN1, ADAM9, TFDP1, KIF1C, MTOR, C14orf119, USP42, RPS6, TMX2, SH3GL1, AP4S1, TUBB4B, SLC4A2, KIFC1, AMN, WAS, SETD1B, DGCR8, IP6K2, CFL1, ANKHD1, WRN, ERF, DLG5, CAPRIN1, PPDPF, EEF1D, SLC75A1, SF1, PTPRK, MARCHF6, STRN4, GSDMD, FKBP4, NELFCD, CCND1, SNX13, WDR81, TMEM94, LSM14B, SSH3, RNF40, ARIH1, RPAIN, CCDC86, CHD8, TMEM184A, HTT, LHFPL3, KTN1, UBR5, RBM15, CDC25A, RUFY2, ARL6IP4, CAMK2D, GOLGA8B, ASPH, CHCHD3, PRRC2A, ZNF335, MAN2A2, ARHGEF17, EIF4G1, BAIAP2L1, LRRC14, PHF14, MCM10, GPR108, DNAJC11, PPFIA1, FRY, ESPL1, CECR2, SURF6, FMC1-LUC7L2, GATA6, DDX55, CCDC88C, H1-2, SNTB1, SGSM3, BRD2, CDC42EP1, RBFOX2, ZWINT, PDXDC1, UBXN4, GSTM5, PHPT1, ZNF536, NEB, PARP1, EIF3CL, DOCK4, DNAJC2, LTV1, POLD1, UGDH, SLC4A10, PPP4R3A, LSS, TRIM56, HIF1A, CADPS2, SREBF1, IRF2BP2, GPC6, TAF6, MIDN, HHAT, PMFBP1, ATAD2, PPM1G, POFUT2, VPS13A, SELENOO, EIF4A1, PPP6R3, XBP1, MCM5, DST, ITPR2, WSB1, ACVR1B, SYNJ2, INTS1, ENTR1, ARB2A, RNF111, SRSF11, USP24, RPL37, DVL1, CHMP4B, TEN1, ANKLE2, H2AC11, SCARB1, PI4KA, CPSF1, IGHMBP2, DECR2, HMGN2, FAM193B, TICRR, AP2A1, HERC2, ITSN2, APP, POLN, FLCN, BLTP3B, USHBP1, GSK3B, PARD3, VHL, HDAC10, RPF2, DIP2A, ASAP1, TCHP, TOMM5, PDCD6IP, SSRP1, TGFB1, NAA25, MTHFS, SPAG9, LAMB1, CKAP4, NBPF11, BZW2, NOC2L, SPRED2, ERBB2, SHMT2, AMPD2, ADORA2A, MYH10, POLR1A, NOL7, DNAJC21, UBE2D3, LMBR1, RPL19, NDOR1, NUDC, TXNRD1, ETFB, FASTK, GRIPAP1, FAM120A, BSDC1, IQGAP3, PTMS, QKI, HP1BP3, GGA1, LAMA5, BRI3, PRR4, PACS1, UBE2R2, OTUB1, DRC4, KMT5B, SUPT5H, KLHDC4, CCDC93, KDM5C, AKT2, IFRD1, AFDN, VWCE, NUCB1, MTHFR, PKP4, POLR2J, INTS11, ULK1, PRPF8, WDR5, ANP32B, CKB, EIF3C, CWC25, SYVN1, SLC12A7, NSFL1C, SMC4, MLLT6, RPL23A, IDUA, TSNAXIP1, SCAF11, BRD3, ZBTB10, DDX49, SRSF9, RSRP1, AARS1, ZNF445, PANK2, DDX41, TRMT44, MCM2, EIF4G3, WWP2, INO80, HNRNPH1, AP1G1, GON4L, GOLIM4, IMPDH2, GREB1L, EIF4G2, PAGR1, BABAM1, PCNP, CHD6, SLC7A2, LRPAP1, PHF20, TSPYL2, SCN9A, DDX39A, TAB2, TSPYL1, CHKA, ZFC3H1, PTCH2, MMAB, FBRS, CIRBP, ABCB9, HIRA, LRCH4, BIRC6, MBD3, EXOSC10, CCS, SLTM, CDV3, ACOX1, DNPEP, PNMA3, TRMT6, MYLK, HCFC1, NUP205, ATF4, SPECC1L, FXR1, PAXBP1, BICRA, DUS3L, NOMO1, BMS1, TNRC18, SCFD2, SLC12A4, SEC63, CTNNB1, SUZ12, RASSF1, MCM7, VPS37A, TRIO, DLD, UBB, CCT6A, VIRMA, BANP, FGFR3, RPL8, MYO18A, ACTB, PPP4R3B, NUP188, RPL15, DLST, FAF1, DNMT3A, SLC26A6, PLEKHH3, PHC3, USP7, WBP11, SNAPC4, PDCD11, AKAP17A, CAPN15, CREB3L2, DAG1, MPST, ZNF316, DNASE1, STAG1, PLXNB1, PPP4C, ENO1, GGA2, UBN1, IFT80, TGIF2-RAB5IF, NDUFS8, CREBZF, SLC29A2, ASGR1, UNK, IGF2BP1, EIF3G, AP3D1, CEP120, RBM12, INTS4, DLG2, RPLP1, SAMD11, ACSS2, ZFAND5, ACACA, STXBP5, TTC6, SON, DYNC2H1, MYL6, HNRNPL, FTH1, AHSG, HNRNPA2B1, RBM39, TLK1, ANKRD13D, GTF3C1, PCSK6, ASH1L, HOOK3, PRH1, BOP1, NUCLEOLIN, KDELR2, GPC3, DPP3, PLOD3, FLOT1, RBM6, VARS1, ABHD12, CORO1B, RPS16, ARIH2, AEBP2, CMTM8, PCED1A, TRPC4AP, UTRN, PTMA, LGR4, TRIM4, SUDS3, GRK2, RBM4B, CSNK1G2, THBS1, CCDC183, PTP4A1, FAM120AOS, STAU1, PPFIA3, TRIP6, PCGF3, PCNT, H2AC12, TM9SF4, CDK16, ETFA, ZMYND8, ELL, HSPA5, UBA52, LTBP3, MSH5, GLDC, RELB, MAN2C1, XRN2, LRRC41, POLM, EWSR1, ANKRD12, DENND5A, NBEAL2, AATF, TNIK, EEF2, UPF3A, RPL14, TRAPPC14, PIK3C2B, PHB2, SPTBN2, TRMT1, POLR1E, CNTROB, KDM4B, WDR62, PHLDB3, KIF12, TECR, SUCO, PRKRIP1, NKTR, ROCK2, POLDIP3, STXBP2, SPTBN1, AKAP8L, FASN, MLF2, PPP2CA, NCAPG2, RBM14-RBM4, SLC43A1, MAST2, SFSWAP, DOCK5, SOX9, POM121, CPSF6, SUGP2, F12, MTDH, MORF4L2, GSPT1, NUP214, TBC1D9, MAN1A1, LRP3, UBXN11, MYCBP2, CTDSP1, TRMT2A, NADK2, ITPKA, CREBBP, AURKB, HSPG2, NMT1, CHD1, LLGL2, RPL3, FBRSL1, CNOT3, AKAP1, NUP160, ELL2, FANCA, RPS9, CCNL2, TRNP1, CELF1, TBC1D5, FANCI, MINK1, FLNB, COG4, PECR, RDX, CHMP1A, PCM1, PHACTR1, MVD, ZFP36L1, HSPA1B, RSRC2, SEC16A, POLR2J2, PEDS1-UBE2V1, LETM1, PKM, CNOT1, RALY, TACC3, NRDC, ILK, NPLOC4, CLIP1, ARGLU1, TROAP, CLK2, EPAS1, TMC6, BDP1, RAB10, SPATS2L, KCNIP3, MCL1, SLC67A1, UBAC1, PSPC1, BBS1, AKAP9, CHD3, LUC7L3, CDC25B, RUFY1, ZZEF1, PPP6R1, DDX21, LONP1, AHCTF1, KIF5B, RPTOR, H3C10, C3, ADRM1, AJUBA, RPL28, A2M, PER2, KIF1B, RPL5, PTPN23, MTARC1, XRCC6, ALDH1A1, WASHC2A, VPS16, CSNK1D, PDAP1, SERPINA1, TET3, BMP2, NONO, NDEL1, RAD18, TLE3, ATF6B, RAD9A, HYCC2, UHRF1, RPL10A, CDC50A, ABCA2, ATXN2L, HIC2, ITSN1, CLDN1, ECPAS, NID1, PLEC, RANBP2, ASGR2, HSP90AA1, NDUFC1, POLR2A, H2BC5, EIF5, TAF3, ZCCHC3, KHSRP, PTPN11, POLG, STRN3, ATAD3A, DARS1, ATAD3B, BRD1, PRRC2B, LCAT, MYBBP1A, CROCC, RHOT2, WWC1, ACADVL, DBNL, USP36, HMG20B, TXNRD2, PPM1L, TONSL, CEP43, SLC17A9, IST1, PGD, SLC38A10, AGRN, SNX5, BRF1, DSE, POLR2H, TIMELESS, CNKSR3, UBE2O, UCKL1, PRKDC, TPCN2, MCM3AP, NR2F6, CLSTN3, ARID4B, COL27A1, DAGLA, MYO19, GPATCH8, RNF213, HECTD3, STK24, GLB1, H1-10, SLC38A1, NELFA, FNDC3B, ACAA1, ASL, CDC6, PRPF31, RBP4, ARHGEF10L, HNF1A, PACSIN2, ARFGEF1, LMNB2, RBM10, MACF1, PNISR, DIP2B, EIF3H, NPIPA1, CCAR2, BAZ2A, TPI1, SEM1, SKIL, SZT2, ABCC2, BUB3, RRBP1, ARID4A, HERC1, GOLGA2, TRABD, CLCN6, EIF3B, EXOC3L4, LDLR, TST, BUB1B, TPX2, TMED9, RGPD5, UBAC2, SH3PXD2A, BCL2L2-PABPN1, DCAF16, INPP5A, PARP16, RSF1, DHX37, THOC5, TMEM259, PHF3, SERHL2, CMPK1, WDR46, MOV10, LARP1, FCSK, DNAJC13, GOLGB1, PDZD8, CKAP5, PSMD1, METTL17, AMOTL2, CEP164, C22orf39, TSC22D2, TRIM71, CSPP1, MACROH2A1, IER2, TRAF2, H3C15, PRR12, LUC7L2, NREP, AGO2, SRSF6, IFRD2, MPHOSPH8, ERCC2, RPLP2, MAPK8IP3, SMAD3, CNTNAP5, STIP1, KLC2, PEG10, GLYCTK, LRP1, PLXNB2, MGA, PAFAH1B1, NCOA4, PCF11, EIF2S2, CEP128, MAGI3, PHKA2, USP10, SMARCC1, RBM17, IQGAP2, PABPC1L, NAP1L1, LARP4B, ECE1, ZDHHC24, ACSF2, BAG6, NAPRT, SCAP, RBM5, SLC3A2, ZNF598, GGPS1, RPL7A, DEAF1, NOP53, DDRGK1, HDGFL2, ZNF516, MAFK, PER1, PAWR, DAPK3, APOA1, DCUN1D4, EIF4H, ACBD6, GTF3C2, USP19, PIEZO1, PCBP2, VPS4A, RFC1, CFAP119, PRDM16, SET, CBS, FBXL17, SUMF2, TUBGCP3, ILF3, RAPGEF1, TMPO, LMTK2, SEMA4C, EIF5B, SEPTIN9, TFE3, PTPRF, TCF12, MLXIPL, MIIP, GIGYF1, CGN, PHRF1, YY1, SPG7, SCLY, WIZ, PTPRG, LRP6, SMARCA4, NBPF15, NBPF20, DAGLB, PIM3, ONECUT1, ZC3H13, PPP1R12A, KDM6B, HDAC5, LSM14A, FGF12, SCFD1, EARS2, HJURP, TUFM, DVL3, CEP350, MAD1L1, NSA2, CASC3, RPL35, ILF2, DHCR24, ANKS1A, TOP3B, PILRA, XYLB, ALDOA, GLUL, CEP170, MYBL2, DEK, KRT8, ATG4B, RAPH1, ZNF207, UBFD1, SAFB2, ZCCHC14, DHX38, GTPBP4, HAPSTR1, LZTS2, TXLNA, MYH9, DDX27, PON2, EIF3E, REL, H2AC14, ALB, AGFG2, NCAPH2, CCDC57, CDK11B, CTDSPL2, TALDO1, TCF25, ARID1A, TRAK1, GALT, TGFBI, MELK, SUN2, AP1B1, QSOX2, CPNE1, H2AX, PPP1R10, RHBDF1, CDK5RAP1, MAEA, PELP1, TAF1D, TXNL4A, MAT2A, SFI1, ARFGAP1, DBN1, CDK5RAP3, KPNB1, GBF1, SNRNP200, WDR26, PSME3IP1, SYMPK, STK25, KIF13B, SREBF2, HAUS5, RRM2, OTUD5, TOR1AIP2, WDR74, SCAF8, NUP85, ACTR1B, OVOL2, ZBED6, MYO7A, RAF1, TPR, REV1, RBM33, PMPCA, LRRC28, CAPNS1, ZFP91, APOB, SRSF5, RHBDD3, CORO7, F2, ANKRD17, PRPF6, GNAS, DDX11, CSRNP1, HUWE1, STX16, SETD5, MROH1, SEC61A1, GTPBP1, EML4, SRSF2, AGPS, FDFT1, LMAN2, ROCK1, RBM27, FGG, RNF123, MYL6B, RPS6KA3, ONECUT3, BTAF1, TPP2, PRCC, NKIRAS1, CDT1, CEBPA, CYP4F12, GNA12, ZNF660, ZSWIM8, EGFR, THRAP3, ATXN7, POC5, KMT2C, PAXX, SLC2A4RG, HAUS3, PTBP3, LATS2, PRKCSH, RNF44, AHNAK, FAM117A, NOP14, NBPF19, SNRNP25, ZNF254, WEE1, AP4M1, CABIN1, ACTN4, KMT2D, ALAS1, PLCB1, GAPDH, TTC3, PACSIN3, KMT2A, DHX30, TMEM63A, RUBCNL, TAFA2, ABCF1, ACAP3, STARD10, TRIP12, POLR2J3, SF3A2, AP2A2, SCRIB, SMC5, NADK, ABCF3, ATP2A2, CDC42BPB, ASPM, YJEFN3, FFAR4, NFE2L2, NFE2L3, RBM4, RREB1, STK11, RBCK1, PC, NBPF9, CLTB, SMG5, POLQ, KCNQ1, ETNK1, UBE2S, ZC3H18, PABPN1, INCENP, KIF22, XPR1, SAFB, FES, ZNF444, XPO6, ANAPC1, SLC4A7, MTG1, UBTF, CSE1L, NOP56, DIAPH3, CITED2, SLC16A3, TPM2, WASHC2C, UBA5, HSPD1, DDB1, ZRANB2, OGG1, DYRK1A, NCOR2, ACAT2, FOXO3, SRSF1, AAMDC, NGEF, PRRC2C, NPIPB12, CFLAR, INF2, SMAD2, FTL, CDC37, EPS8L3, RBM25, CANX, CDC73, KIF18B, BAZ1B, METAP2, PIH1D1, CAD, NBPF12, MYH3, YIF1A, SRSF3, TF, BAZ2B, CCNF, ZC3H11A, DDX17, CRAMP1, PITPNM1, TLN1, TRPM7, BLTP2, ZC3H7B, LMAN1, PRP4K, RIF1, PROC, AFG3L2, CRLF1, CNTLN, KIF21A, RPS24, SSU72, NAA60, PEDS1, LRRC24, PRMT1, RAC1, ERC1, MAP3K11, TNS3, ARHGAP11B, CSF1R, H3-3B, ITIH2, MRFAP1, CTSA, FIP1L1, DNM2, PPP1R15A, HNRNPAB, PLEKHM2, CORO7-PAM16, REXO4, SPEN, SF3B1, ZBTB35, TRIM33, BCL2L1, TXNDC9, NES, TRIM28, SLC35H1, IWS1, KIFC3, NPEPL1, HFM1, GTF2I, WDR59, CLK3, NFKBIZ, SRRM2, SLC39A14, CTTN, HDAC1, SLC25A1, BPTF, TAX1BP1, AKAP13, HSP90B1, VAV2, ATXN2, SMARCC2, DPP9, NEIL1, TATDN2, SFPQ, TCERG1, NDUFB11, GOSR1, RAI1, GLS, PUM1, JUND, PHC2, CDK11A, FOXK2, GSTK1, H1-0, GAMT, IRS1, UBR4, CHTOP, SERPINF2, HSP90AB1, CIT, MAPRE1, CBX3, ITPRID2, AUP1, MDN1, LENG8, H2BC12, ARHGEF11, GOLGA3, QTRT1, SMARCA5, EP300, SNX1, RACK1, PSMD11, PCIF1, DYNC1LI2, GRAMD1A, ARMH1, PSMC2, CLASRP, DNM1L, POLE, C2orf42, PCNX3, INS-IGF2, CCDC200, PPAN, RNF168, FDPS, ZNF124, COPS5, TAOK2, SART1, HNRNPDL, TNFRSF10B, SPIRE2
